Gene lists read by software from the paper's tables and supplementary files (Rummagene). Names were converted to human gene symbols, whatever the organism studied; row order is not kept.

Genes (2029): SECISBP2, CDC42, NMD3, SDF4, THAP3, RHBDD3, FLT1, DYNLL1, NPC1, MRPL12, COL1A1, THAP7, DNAJC10, SNRPC, RND3, ARFRP1, ACAD8, PIM1, FYRD1, CREG1, PIN1, CDK11B, ING4, ALKBH5, S100A2, GNB1L, PIP, BCAS1, TANGO2, PTGER4, ANKH, STX17, HSPA8, SRRM1, TMEM50B, FKBP15, WDR45B, MTFP1, AFDN, TMEM147, MYO18A, MBIP, DDX39B, MT-ATP8, PER1, TRAPPC6A, SLC4A9, PMF1, C9orf40, TRAPPC5, LMO1, SSNA1, TIAL1, ATP6V0E1, RNF41, ERH, IL13RA1, GATAD2A, ME2, KLF5, PRELID3B, SLC35D4, RAB7B, SMARCC1, SRSF7, KRT5, USP2, C3orf62, CDC34, NDUFS3, ECHDC3, UBE2Q2, PRKCI, PRPF19, IL17RC, RPL10, PPP6R2, ASS1, WNT5A, GPT, TNP2, NCK1, TMPRSS11D, RPLP0, PDHA1, BAG5, TMEM200B, STK25, NAA20, C1QC, NDUFS1, NYAP2, UBA3, AKR7A2, LAPTM4B, SLC10A6, SERPINB4, HMSD, NUDCD2, PSMG3, INO80B, LMO7, ZBTB11, C1orf116, SPPL3, BCL7C, SLC30A1, COQ5, TXNRD1, FLYWCH2, RPL4, SPTLC1, MBD2, CRNN, PALMD, PAFAH1B1, CMTM6, GALNT3, ERP44, OTUD3, CRIP1, HADHB, MRPL40, TIMM8B, SWAP70, PABPC1, ELF5, ZMPSTE24, ATP2B1, OSBPL9, HNRNPDL, RPS12, DPY19L4, ZMAT5, SH3BGRL3, CSNK2A1, ST3GAL6, AKR1C4, ERF, SNRPD2, PUF60, VAMP5, LYRM4, RHBDD1, COL6A2, NUDT14, HBS1L, PTPN11, IFITM3, HNRNPAB, YIPF3, BTF3, PRPF38B, TKFC, SEMA4C, ETF1, SERPINF2, RPL27, OSBPL2, EIF1B, SBDS, PPP2CB, PPT2, PSMD7, KCTD1, PPP1R16A, CLIP1, PSMD13, MTMR2, SEMA4B, ANTKMT, VMA21, TGIF1, FTL, MFSD6, HERC4, STK24, GRIP2, PSME4, CLSTN1, PPWD1, GTPBP4, DYNC1I2, GABARAP, CHMP7, FBXO11, ERLIN1, GSTA1, ZBED1, KLF4, RPS18, DERL1, ZDHHC3, CRYBG2, GRHL1, NCOR1, DAZAP2, RCHY1, DNAJC3, GTF3C3, NUDCD3, PTGR3, FAU, DYNLT3, SNN, RALY, IDH1, MSMO1, IFI6, GET3, UQCC2, ERO1A, KLF10, PGAP6, LYPD3, ELOF1, TIPARP, FYTTD1, EFHD2, MTPAP, PTPN2, CCT4, TGDS, PITX1, CHMP4B, RTF2, EPS15, RABL6, OVOL2, MRPL54, DNMBP, CCL20, RPL38, OCLN, LGR4, HIBCH, PPP3R1, PMPCA, CD58, CAPRIN1, EHF, MALL, RRS1, EIF4G2, PCDH1, PGM2, SAFB2, TOB2, IRF7, CDO1, ZBTB7B, DNAJB2, CCDC9B, SLC67A1, RPS3, ATP11B, USP14, TGM2, RPL32, WAC, GJA1, ACOT8, LITAF, IFT22, MRPL27, RPL27A, ATP5PF, PAFAH1B3, GALNT12, BAG3, VPS39, IGFBP3, FKBP1A, YES1, NUDT8, IST1, EIF4E, ALDH2, RABAC1, TP53BP2, EEIG1, CLTB, SLC5A2, RNF208, ATP6V1C1, BLNK, SELENOT, ECI1, GJB2, CES2, IFIH1, TMA16, TRAPPC2L, BAD, QDPR, ANXA4, PTGES3, PPP2CA, PARVA, GPR35, BRMS1, PIGN, LPCAT1, GCAT, SNRNP35, CYB5R3, ASCC2, NHERF1, POLR1F, YIF1A, PTP4A2, ZMYND19, MT-CO1, ABCC3, LAMP2, TIMM17A, PRKCSH, G6PD, LYSMD3, RPS25, MRTFB, CPNE1, FBRSL1, PMVK, CECR2, NDUFB10, RER1, R3HCC1L, ECSIT, C1QA, TAX1BP1, LSR, PDCD6IP, ABHD11, SOX2, PRXL2A, TMEM134, ACAT1, EFS, ARFGAP3, WASF2, MRPL11, TPT1, CFD, ATP6V1G1, TRIM47, HSD17B12, SPTBN1, VPS37A, CAMK2D, BAG6, NAA50, ANKRD44, UBAP1, EEFSEC, ARPC2, COL3A1, SDC1, OXA1L, AQP5, HSF1, LGR6, LGALS3BP, PRPF6, MRPS18A, RSRC2, GFM1, DDX1, CSNK1G2, MRPS31, SLC35D2, RPL7A, LIMK2, ITFG1, MPZL3, TMEM79, LUC7L, PIGW, RPL18A, MPDU1, ESYT3, IFNLR1, INSIG1, CAB39, SAE1, EHBP1L1, PTPN3, ADAMTS1, NDUFS2, SLC16A1, MED1, QSOX1, SNX3, STK38L, SRSF2, HNRNPA0, RALGAPB, TBL1XR1, MED11, UBE2J2, SEC24C, PFDN5, PPIF, RIMKLB, NOLC1, HERC3, LTBP2, CTNNA1, CYCS, BET1, MAT2A, SURF1, GALK1, B2M, MAP3K8, PLOD1, GPR143, GSKIP, CCDC6, FAM135A, RIC8A, RPS5, ERMP1, PSMD8, PPME1, SERPINB10, STT3B, USP19, IRF2, ALDH6A1, UPF1, PSME1, RPS21, FBXO32, ATRAID, H3-3A, SLMAP, SUDS3, DES, RAB18, BRI3, TICAM2, TRAPPC6B, ERRFI1, N4BP1, SCAND1, TMEM106B, RPL34, G6PC3, TOB1, EIF2A, PAQR8, HNRNPC, CYB561A3, CLN8, AP3D1, DNAJA1, SCNN1A, ANAPC11, IVL, MAK16, TSLIG1, PROCR, MT-CO2, NGLY1, TRMT2A, SPTSSB, ARPC4, GDPD3, BNIP3L, SEC63, PDCD6, USP8, TRMT112, ESRP2, PBXIP1, RASSF5, SCO1, IGLL1, EIF4H, MX1, SMC6, IL20RB, EED, MRPL36, GRB2, ZDHHC12, ARFGEF1, CYP1A1, DGCR2, EEF1G, CD44, CORO1A, UEVLD, ORMDL3, MAFF, LMBR1, NRBF2, EPHB3, ETFDH, ADD1, DLG1, SUCLA2, RPS19BP1, UPP1, ADO, MRPL50, PDE6A, ALDH3A2, CHST4, C1QTNF5, A2ML1, PLA2G3, GFER, ARPP19, BAZ1A, NAMPT, ISYNA1, PTPA, NDUFB1, ARHGAP27, KIF1C, COX6B1, VHL, RPL23, ATP5ME, ITPRID2, DHX58, VCL, GPC1, CHID1, SPINT2, CD74, IRF2BPL, SC5D, KCTD11, NAA25, MRPS2, MIER1, CCDC125, FAM13A, CA12, S100A4, CCER2, NME6, TMEM205, AKTIP, APRT, RHOA, NQO2, VPS26A, DPM1, TOM1L1, SNRK, NOL7, SPTLC2, EIPR1, DUOXA2, RPS9, COX7A2, BAZ2A, TMEM234, ATL3, AP3M1, TMEM135, KCNK6, OSTF1, CLU, CUEDC1, GJB6, B9D1, IBA57, KCNK7, HSP90AA1, DPAGT1, RALA, MEPCE, FIS1, GNL3, RAB5C, STRN3, PLA2G4F, RPS16, RMC1, MPZL2, NDUFS4, METTL27, ATP1A1, NOP53, UBE2L3, UBP1, EIF3L, HOXC6, WDR3, ACP3, EML4, RNPEPL1, LAMTOR2, HNRNPA1, LSM2, S100A12, GATD1, ZNF598, WBP1L, CTTN, STAM, DCUN1D5, PSME3, COG1, SACK1B, CXXC5, JAGN1, GPBP1, NAXD, HINT3, FOXE1, NFE2L1, APOD, DENND6B, SDF2L1, RBM22, NIPSNAP2, TFDP1, RNASEH2C, STAU1, SERPINB5, ZMYM1, TSFM, ANLN, BGN, ZNF593, IMPDH1, RFK, RAB21, HYAL1, COG4, TIMP1, POP7, CLN6, C1orf54, KIF22, PPRC1, UBE2N, DCTN3, CTSZ, FBXL5, VPS35, GPSM2, KBTBD2, MINK1, LAMTOR4, GTF2F1, PSMD9, STAT6, ACAP3, SCT, AHCY, EIF4ENIF1, SRSF11, CD320, ASRGL1, FXYD3, SLC31A1, IMPA2, MYO1B, ESRP1, KRT36, RAB11A, D2HGDH, RRBP1, HRAS, SLC5A6, TMED10, EEF1D, IRF2BP2, NDUFB7, MAP2K4, UBXN1, SERPINB2, BST1, EFCAB14, MRPL41, HYI, GSTK1, TARS1, HPS1, ARHGAP23, FNBP1L, MT-ND4, APOE, DBNL, ZBTB7A, LRCH4, CCL14, ATF5, POLE4, SLC9A2, MTF1, IKBKG, CACTIN, BCAP29, HPRT1, RMND5B, MAPRE2, UBA52, AP2A2, PUM3, AZIN1, ZNF326, BRD2, STK17A, TRA2B, ATP5MJ, TCN1, SMG5, PA2G4, METAP2, BLZF1, LSM4, CDC42EP4, TCEA3, NTAQ1, VTA1, PPP1CC, RPLP2, SPARC, HK1, SAT1, TNPO1, MID1IP1, SF3B3, POLR2L, UFSP2, SELENOO, KDM5B, TM9SF3, KRT17, ITSN2, SIRAL2, ACOX1, MRPL53, DFFA, SH3BGRL2, FGFR3, HMGN1, ZNF384, SH3GLB2, NDUFV1, KRIT1, ERCC1, CAMLG, SMDT1, POP5, TRUB2, SETD3, PAIP1, BPNT2, UBA7, SLC4A5, NOP10, ODF2, PIAS2, HSD17B10, NEDD8, POLR1D, GIPC1, MYO6, FEM1C, UQCRC1, CLTC, CNNM4, CDC73, HOXC5, RAB11FIP1, TSPAN6, IL17RA, SLCO2A1, NUP160, FAM234A, RAB14, RIGI, ABLIM1, COQ4, COL4A1, SLC35A4, PYGL, RPL37A, DSC2, GSTM1, SEC24A, ATF6, UBE2V1, BCCIP, FAM43A, JARID2, JAG2, RAPGEF3, NFYB, KRT15, USP16, TLR5, SPOUT1, TXNDC17, SERBP1, MGP, ACTN4, CUL1, ZNF428, LYPD5, CNOT12, RASA2, AQP6, TM7SF3, DLGAP1, SET, RPS20, KRT35, MED6, FBXO42, TMEM259, TJP2, PNP, POLR2F, TENT4B, RPL13A, MUL1, KHSRP, ORMDL2, NELFE, RFNG, RFXANK, MKNK2, PDE7A, RENBP, ABCD3, ARHGEF12, ATL2, MINDY3, CMTM8, AP3S1, NDUFB6, DHX57, TBPL1, NDUFS5, LEPROT, TJP3, HNRNPF, SLC7A6OS, ZNF32, MMD, PNPLA8, SBNO1, UBL3, IFT27, ADSS1, PSMD5, FNBP4, YPEL5, LGALS4, RPS11, EXOSC4, NIFK, LAMP1, IPO7, RNF121, PRSS27, MYL6B, PCDH7, DHPS, DESI1, SEC11C, TMEM258, RPS14, ZNF266, WASL, BMP2, CTDNEP1, TSNAX, TMED1, EYA3, FKBP8, AKAP1, PALM2AKAP2, GSTA5, PRRC2C, PIGQ, EFNA1, RRAGA, MCAT, GADD45A, KCTD9, TMX3, INAVA, ATP5MC2, IRF6, PRXL2B, NSUN5, ACTR10, ECI2, SLC25A11, SRP54, RPS13, BLMH, LAMTOR3, SPTAN1, ARAP2, SNRPB, PCF11, UBQLN4, MRPL52, CYC1, TICAM1, MAOA, EIF5A, DHTKD1, NUCB2, OVOL1, KRT80, CDC50A, AIP, RAB10, HINT2, BCKDHA, LRRC1, FH, RNF8, FUBP3, CYTH2, EIF6, CBLL1, DECR1, ADA, NDUFA7, BNIP3, ACADL, SNX17, TMEM229B, SIRT5, CTPS1, AGPS, GREM1, PLET1, MSN, CCNL1, TP53INP2, RPS27A, DUSP23, ENY2, AGAP3, CHCHD10, CAV2, PLEKHF2, IARS1, TRAM1, POLR3K, STX7, ARHGDIA, MYO1E, PRSS35, EIF1, NPTN, PDLIM1, HDAC11, SERPINB8, NCOR2, TACC2, TMPRSS11A, WHAMM, ZNF74, PAX9, BCL10, PAQR6, CHP1, COX5B, MRPL10, NDUFC1, ARF4, PSAT1, SERPINB13, TPRG1L, TMEM43, PSMC6, PRSS53, DGCR6L, GOLGA4, CCNL2, CLDND1, MYZAP, GAMT, SQLE, BLVRB, MIEN1, DDX21, SLC25A36, AMD1, USP38, NCOA4, CGNL1, TXNL1, SEMA4D, CHMP4C, ETS1, VPS4B, NET1, S100A16, LUC7L3, GPS1, CYP4F3, LYPD6, EHD2, IK, RNF103, MAPK1, PPP1R15B, PSMC3, IARS2, ICMT, BZW1, IL1R1, RPS17, SIRT6, DTX2, STXBP2, MVB12A, ELMOD1, USP53, UQCR11, ABCB1, IER5L, IL22RA1, LPO, PLXNB1, ACTR3, TTC39B, TNIP1, NOSIP, ATP2A2, IL1A, CD3D, TIPRL, NABP1, UTP3, AAMDC, CLINT1, VKORC1, UBA2, CDA, CAST, ALDH1A3, RAB1A, GLUL, TMEM131, STMP1, HOOK3, RPL28, STRAP, CHKA, TBCD, PIN4, UBE2R2, TMED3, POLD4, RASSF7, DPP8, MAST4, CNOT11, CCS, DNAJA2, YWHAG, EEF2, H2AZ1, ZNF750, SIVA1, RIT1, NECAP1, BLOC1S1, GDI1, COQ7, KDM7A, PRDM1, PHB2, SYTL2, SLC20A1, GSR, DCUN1D1, CSKMT, CCDC167, CTU1, NUMB, DSG3, CYB561D2, MICALL1, DEDD, PSMB3, GSK3B, DTNB, TAF15, RPL29, DHX29, COX14, SLC25A37, RACK1, PTPRF, CDC42BPG, ASCL2, RPS29, PSMA1, PPM1M, AKAP8L, GMPPA, KDM1A, PTCD2, SMARCA5, SNU13, CHP2, ATG4D, NDFIP1, NAXE, HNRNPH3, PIK3R1, CREBL2, PIP4K2C, RPL13, RIOK1, AP2S1, B3GAT3, SOCS1, IMP3, PCBP2, PSMG4, RCOR1, U2AF2, ENPP3, H2BC21, ACTA2, PYGB, ACADVL, CYP1B1, DQX1, PSMB10, TXNDC11, LMAN1, GTF2E2, GCSH, BMP1, TEF, CLUH, CXXC1, FAM3C, TMEM176A, CLCN3, NEDD9, CYB5B, IQGAP1, HAX1, CUL4A, RPL36, SLC25A21, THAP11, SYNCRIP, VPS25, TMED7, THRAP3, MYH9, NUDT1, EIF2S1, RSRP1, SERTAD3, JOSD2, UTP6, CRYL1, RPL21, ABI3BP, STK26, TMEM222, THY1, CDC37L1, SLC25A12, TMEM203, HMOX2, ACTR2, RNF11, RYBP, FAM219B, SNRPN, UTP25, NDFIP2, GUK1, ACAD11, WRNIP1, HNRNPA2B1, PSMD11, MSRA, SSR4, CSNK2B, MTA2, LIN7C, TSHZ1, PTBP3, SPATA20, GAPDH, NAA15, CDKN2D, CNIH4, KRT14, ATXN3, SLC26A3, ZYG11B, PPP1R7, COX4I1, GPR39, MYO1D, OTUD6B, ANKRD9, HBQ1, MFN1, ZSWIM4, CNOT7, MAP4, RPS15, SAP30BP, POMP, PHF12, ALKBH7, GALNT1, FUT4, RPL31, MYCBP2, NCOA2, ENDOG, SRRM2, MGST3, TMEM141, PAPSS2, RPS7, MTRFR, PHLDB3, NOL12, MAGI1, POLR2D, DCTN1, DHX15, TMEM204, POLR1C, NSMCE1, PGRMC2, CLPX, MYL6, RAB5A, FXYD6, RCN3, DCN, MICOS13, SLC3A2, PGLS, ARF6, RELCH, RWDD1, MYCBP, SLC25A5, BCL6, UQCR10, RPS28, COMMD3, OCIAD1, RNF2, TMEM223, LIN54, ATP6V1C2, SLK, FOXO3, TMED5, ACADSB, PSMG1, SUPT20H, TARDBP, ARG1, FECH, RAB5B, BSG, CAMK2N2, GMPR2, SMAD2, RPS26, CLPP, ALDH16A1, BCO2, SEC61A1, DERA, RPL39, RARA, ARRDC4, MARVELD1, SVBP, AGGF1, KCMF1, ATP5F1D, TECR, AURKAIP1, LMBRD1, CYP51A1, RMND5A, EIF5B, LIPN, RAP2B, KIF23, PSMC1, CPEB4, TRIP11, PKP1, CD164, IL36G, PLBD1, MCRIP2, MT-ATP6, NUDT16L1, FUCA1, ANKRD22, NUBPL, XAB2, ARGLU1, UFC1, TRIT1, WBP1, CEMIP, ZBTB48, ABHD8, NDUFA13, RPS2, CSTF2T, TMEM248, SF3A1, ECH1, SEC14L1, PABPN1, GNAI3, NKIRAS2, RCN1, RPS27, SRRT, DNM2, ANAPC16, ISY1, FOXA1, CLCC1, DRC12, DIAPH1, SCYL2, NUDC, HNRNPH1, NCKAP1, POFUT2, SDHA, PBDC1, TBC1D23, UQCRQ, RPL12, PSME3IP1, SF3B1, LRP10, RNF170, SUCO, DMAP1, HIF1A, UGT1A1, NAA40, MEGF9, CLK2, ZNHIT1, TFIP11, DHX9, AP1B1, ENTPD5, RIOK3, AFAP1L2, SLC41A3, AHNAK, MACC1, PUM1, ACSL3, EML2, RPSA, TAB2, SSB, RPS10, MAPRE1, NDUFS8, SUGP2, C1GALT1, RAPGEFL1, MGAT4B, WSB2, ZWILCH, SERINC1, RPE, RING1, CALML5, PTPRZ1, SUCLG1, SERPINB1, EGLN2, SSBP4, RPL15, OAZ1, IVD, POMC, MRPS10, ENDOD1, SDF2, RSL1D1, SORD, ORC4, KMT5A, MAL2, ACAA1, SACK1G, ABHD17C, CASKIN2, LETM1, CDK2, SF1, TMED2, GNS, SON, MFAP3L, RPL5, ZBTB43, PPP2R1A, DDX31, PKIA, DDT, RAB1B, FNBP1, CCND1, SHKBP1, PDIA3, ATP5MK, FAM8A1, HSPA14, COA3, USP12, METTL22, YPEL2, TRAPPC9, ARPC1B, HYKK, CINP, OTUB2, SYAP1, KLK9, SNRPD1, EIF3D, RANBP6, CBY1, MTX1, POLR2G, AKR1A1, FLT3LG, PHPT1, SHMT1, TPM4, NASP, NDUFB11, NUMA1, LYRM1, VPS51, ISG15, TXNL4A, DIPK1C, SLC14A1, PSIP1, HS3ST6, VPS28, ST6GALNAC2, SNX8, SERTM1, TIMM10B, CDK5, SAMD4B, ZNF511, AHCYL2, COX7C, NFYC, ELMOD3, SUGT1, NPEPPS, PPP1CB, TNFAIP8, RNF115, ZNF7, PLBD2, CISD2, TUT7, PSMD6, ENDOU, TRIM28, BCL2L1, RNASE4, GSS, CTDSP2, MAU2, B4GALT5, DDX46, SIRT7, PIM3, NME3, MBNL1, MAP1LC3A, VLDLR, SPON2, MRPL23, HSF2, PPP1R14B, PNPLA1, CLDN5, PECR, COX16, TMEM41B, CDK8, KLF3, COMMD9, RNASEH2A, FCER1G, FASTKD4, RXRA, DPM3, ABHD14B, RPS8, RABEP2, THOC6, HS6ST1, MRPS12, TSEN34, C6orf132, COQ9, SURF2, ZDHHC1, LGALSL, RANGRF, PFDN4, FNTA, MGST1, RAB27B, ESD, UBIAD1, CDH3, OLA1, CRTAP, DNAJB6, B4GALNT3, COPB2, NMNAT1, EGLN3, DENND6A, TEN1, TMEM40, DEGS2, GRAMD1C, NFE2L2, SDR42E1, STUB1, DBT, STOML2, ARNT, NOP58, LRRC26, MIF, CLASP1, TCIRG1, RPS6KB1, TOR1A, ECM1, SUPV3L1, OSBPL1A, PTK6, LGALS8, RALBP1, ASNSD1, CD81, MPC1, PRLR, HUWE1, VAPA, CLDN1, TMEM179B, KCNK5, TMED9, CAVIN1, LPAR6, AK3, UBALD2, CPM, KCNJ2, YWHAB, SAPCD2, MPHOSPH8, PHGDH, EIF2S2, PSMC2, ALDOA, ARL5A, DYNLRB1, HMBS, ARCN1, STX12, PEX6, PPP1R37, H2AZ2, DDX17, PDCD10, ACSF2, YWHAH, URAD, MT-CO3, LMAN2L, GEMIN7, NUFIP2, SUZ12, HSP90B1, FLOT2, YME1L1, NSRP1, ZC3H7A, GNB1, FAM20B, JCHAIN, JOSD1, DLST, NOP56, ETS2, MESD, RPL24, YIF1B, CCT5, CTBP1, B4GALT4, DSP, SAYSD1, RPL3, RPS19, XPNPEP1, SLC2A4RG, TMEM101, CD47, COX20, LRRFIP1, RPLP1, NOTCH1, MRPL13, CGN, TMC4, RPS23, COMMD6, CD2BP2, IL1RAP, CD59, SEZ6, DPM2, ADGRL2, SEL1L, RPL35, KIF5B, FDXR, RPS6KA3, DDX5, CCNYL1, ECHDC1, SERINC2, SRP14, GRK5, PIP5K1A, KLHDC10, ANG, RPL10A, CFDP1, ASAH1, VAMP8, PLA2G4E, SENP2, CYB5D2, METTL17, HPSE, STK17B, PHF10, HSBP1, TMEM160, FPGS, SIL1, ANXA7, SLC6A4, PLEKHA1, MIX23, GLO1, MTA3, RPUSD3, NENF, TMEM102, PPARD, HEXIM2, PLIN2, NDUFA11, HSPD1, AAK1, ZC3H11A, POF1B, MYD88, PALS1, PFKFB4, IGFBP5, SERPINB12, GSDMC, GPANK1, CORO1B, SAFB, WDR73, TMEM254, MRPS34, PYCR3, TUFM, FAABTP, LSM7, RPL8, EHD1, CD82, NRAS, TMCO1, ODC1, DVL3, DNAJC7, CA13, PNKD, IER3IP1, MT-ND5, PARD3, APP, ITM2B, LSM6, NT5C, AFTPH, CLEC3B, EIF3G, RPL30, PRDX5, GTF2A2, KRT19, WSB1, KRT23, CNTROB, TYROBP, PIK3CB, ATP6V1B1, CIRSR, RIPOR1, PLVAP, GPAA1, ATP5MC1, PRIM1, EEF1B2, IKBIP, IFRD1, LGALS3, SS18, TGM5, RBPJ, DUSP7, ESRRA, NDUFA8, KCTD2, DAPL1, RGS1, NARF, CCT8, MAOB, COPE, PRSS8, WIPF2, ATP1B1, ARLN, EMC2, EBP, RNPC3, GYPC, TTC38, BCL2L13, DPT, UXT, LDHB, TNFRSF1B, CANX, YBX1, RASIP1, CD2AP, CSE1L, PPP4R2, GSK3A, PTPN1, EIF4EBP3, DNAJC8, SLC25A42, RPL6, GINS2, NPM3, ISOC2, PEDS1, E2F5, ZFPL1, ATP6V1H, PI3, SELENBP1, SLC18B1, MAGT1, ARMC7, PJA2, CARS2, SRSF3, BRD7, TCTA, GAS6, HACL2, NGDN, LMTK2, YIPF4, UBQLN1, IGFBP6, ATP6AP2, CS, DNAJB11, HDAC2, GTF2H5, DDB2, RANBP2, NAF1, PPP1R10, NDUFB3, RPL19, ZSWIM7, RASGEF1B, MXD4, LGALS1, ACADS, EFR3A, CCL21, ERGIC3, PPIL1, BHLHE40, EPCAM, TRAPPC4, AUP1, IL36RN, GLRX2, ZNF444, SPOP, PKP4, CYP26A1, DENND10, PPA1, FCHO2, SSR2, PHLDA1, EMC3, MTDH, USP10, CPT2, TIMM23, WDFY1, ARPC5, TPPP3, MINDY1, ARPC1A, KIN, ITPA, ABCF1, MVD, WDR37, HTATIP2, IAH1, MRPL15, MAFB, KDELR2, FXYD1, MT-ND2, COX8A, SMS, GCHFR, EIF3K, RHBDL1, C1orf122, EDEM2, MOCS3, NFIL3, USP7, COXFA4L2, AKT1S1, SPINK5, MRPS11, ARHGEF1, IL1R2, SPC24, ZNF185, PPP4R3A, RPL18, MRPS18C, ARL6IP5, SAP30, LIG1, HDHD5, SELENOW, SLC5A1, ZMYM2, HSPA9, IFITM5, ZNF385A, BACC1, PPIB, CTU2, NLRX1, PTMA, SLC9A3, SASH1, MAP2K3, EGR2, ELOB, GMPPB, GNA13, LAMTOR1, CDK9, TOP1, TRA2A, SRSF5, NOL10, CD99, PLAA, NDUFS7, MT-ND4L, VCP, LONP1, ARHGEF16, PLA2G4D, FMO5, MTFR1, HDGF, ATP13A2, TST, PRICKLE3, SRSF10, ANKRD17, MAPK8IP1, UBE2V2, DAZAP1, TCF25, RPUSD4, ARRDC3, ARSA, CTSK, IL4R, ROCK1, EIF3A, ALKBH6, SLC43A3, AEBP2, PRKAR2A, TM9SF2, NDRG1, IDH3A, NEO1, EIF2S3, LYPD2, HDHD3, RCAN1, DDI2, TMEM45B, IDH3B, GCLM, TSPO, TUBGCP2, CMPK1, EPHX1, LRRC14, ATP6V1D, MED29, PLP2, DNAJC19, ATP6V1E1, CALCOCO2, RBKS, DENND2C, CUEDC2, RHEB, YWHAQ, MBNL2, ACAP2, PLPP3, CXCL16, EIF4A2, RPL14, ATP5F1E, ARIH2, TMPO, PRDX6, MPRIP, SGSM3, RPL23A, UNC119B, CWC25, PELP1, YY1, SLC35E1, PKP3, ZC3H15, ABCE1, ERBB3, REX1BD, HOMER2, NPEPL1, PLEKHN1, TMX2, KCNN4, ARSL, RIOK2, TXLNG, MCL1, AKIRIN2, RAB24, WDR26, LDB1, ADCK2, CDPF1, FAM91A1, H2AX
Column: 41598_2018_37397_MOESM14_ESM.xlsx-DESEQ_D0_VS_D7_W_B29-gene_short_name
Caption: Dataset S6-(2)

Genes (623): INO80B, ADSS1, TENT5B, NDRG1, RPE, CXCL16, ETNPPL, NDUFA1, SNRPN, ME1, BCKDHA, MAOB, SLC20A1, TMT1A, CEBPZ, MT-CYB, RPL9, NOTCH1, SARAF, LMO1, A2M, HNRNPA0, RPS5, HBEGF, LETM1, RAB21, TTC38, BHLHE40, CLK1, C9orf40, SDHA, DGCR2, CSKMT, RCN1, NEDD8, INAVA, COX5B, PARVA, COL17A1, IQGAP2, ACO1, COL3A1, COQ2, WSB1, COQ9, NEDD9, TMED7, FXYD6, CSTF2T, GLG1, LGALS1, SRRT, PKP4, CDKN1A, GTF2I, MAOA, HSPD1, PLXNB1, NTAQ1, TMEM167B, SCNN1A, COX7A2L, ANG, HMGCS2, ZNF32, SPARC, LGALSL, ARRDC3, VIM, HSDL2, SPATA20, C1GALT1, CABLES1, FYRD1, SUGP2, NSA2, RPLP0, SAE1, CRTAP, AQP5, RXRA, CYB5B, RPS3, APLP2, PI3, SPINK5, AMFR, GIPC1, ARRDC4, MGST3, SIRAL2, ATP5ME, LDHB, HBQ1, TMBIM6, MFSD6, PRSS35, GLUD1, NCLN, OR51E1, PRLR, SLC44A1, CTCF, UBP1, TRIM28, CDC50A, RPL39, SEC24C, PYGB, LAMP1, PIN4, ATP5F1A, CKB, ATIC, PTGR3, HSPA9, NUDCD2, SPC24, DES, ETS2, OGA, RPL27, ADAMTS1, PTPRF, EGFR, SLC26A3, TMEM33, ENC1, RPS19, TRAK1, CCNI, KMT5A, SIRT6, PTGR1, ADO, SLC16A1, CDH3, NUBPL, PLA2G3, RPL18, TPM4, SLC30A1, MSMO1, ZFP36L2, LAMTOR1, SURF2, BICDL2, PHGDH, DYNLRB1, NENF, BDH2, CRELD2, HNRNPK, GMPR2, HADH, TUBA4A, RAPGEFL1, GAL3ST2, SEC62, SEMA4C, GHITM, HSD17B2, PRDX3, P2RY2, ECI2, CYP51A1, ENSA, PPP1CC, SUSD2, CTBP1, COL1A1, S100A11, ID1, SLC25A21, DUOXA2, RPS11, KLF5, RPS18, TGFBI, ALS2CL, IMPDH1, ABLIM1, PHLDB3, TMED10, MPC1, AP4S1, YWHAE, RBM39, LMO4, IAH1, PAPSS2, RPL23A, PLBD1, TXNL1, PRSS53, CHST4, HK1, AK2, SHMT1, MECOM, SLCO4A1, IPO7, SSBP4, EHF, AHCYL2, PPIF, COX16, FAM131C, RPL24, DEK, ANKRD9, LRRC3B, CHMP7, RPS27, TARDBP, TMEM259, CAPN1, PIP4K2C, CYCS, WBP2, TMEM229B, LGR6, METAP2, PPP1R14B, MRTFB, CDS1, B4GALT4, RBM5, GSTM1, ATP5MC2, SPTSSB, CTNND1, PECR, THRAP3, TGM2, OTX1, LRRFIP1, RPL5, KRT5, TRAPPC4, TCEA3, LSM2, EIF3H, FUT4, MCCC1, GPBP1, CD9, SLCO2A1, MIER1, SAMD4B, SNX8, DDX17, NARF, SLC25A11, KCTD11, PFKFB4, HRAS, FAM13B, NAXD, SIRT5, CYB5R5, FUBP1, SYTL1, PDE6A, GNAS, DEDD2, SLC25A3, MT-CO2, C1orf116, GSTK1, LONP2, CAT, RRBP1, EFNA1, SDC1, UFC1, CSDE1, DLD, C1QA, ALDH3A2, DHRS7, CPTP, PLVAP, RGS1, TST, COX4I1, FOXE1, SDHD, GINS2, FAM43A, SLC10A6, LMBR1, HNRNPH1, GSC2, MEIS1, SERPINB10, RPL8, RPL4, CRYBG2, CCL21, DHPS, KLHDC3, DDAH2, CBR4, NCOR2, DDX1, PLEKHN1, RARA, PRKCSH, FAM168A, MCL1, DGKA, OVOL1, FOXP4, GSS, PSAT1, PTGR2, CAB39L, CNTROB, POLR2A, RSRC2, RPL10A, WDR83, IL20RB, LRATD1, CTNNB1, PROM2, ARG1, ANXA2, CDKN2B, POLR2D, ATP1A1, YIPF3, CTNNBIP1, ZNF428, SPTLC2, MYH9, EBP, SERPINB13, PPP1R10, NUDT21, RANBP6, CDK17, EGLN3, RPL15, ECHDC1, RIGI, IFNLR1, ASCC2, PCBP2, DSP, VDAC2, CD2BP2, HP1BP3, RPL32, IGFBP6, RHBDD1, TIMM8B, ZNF384, ZNF185, TAF7, TMEM50A, COL6A2, FABP5, GLRX2, PPME1, COPE, RPLP2, UQCRH, AHCY, CFD, CSTB, CLSTN1, COA5, THRB, OCIAD2, RPL37A, RPL14, COQ5, RPS27A, CCT3, ZWILCH, EIF5, RACK1, SLC6A4, TMEM14C, IGLL1, SNN, AJUBA, EEF1A1, APPL2, COQ7, TMEM50B, TPRG1L, RHBDL1, IER2, DHTKD1, MYO1B, HADHB, RPS9, MGP, JCHAIN, FBRSL1, SURF1, TIMM10B, CLYBL, TICAM1, CRNN, IVD, PRXL2A, DNAJB6, BAMBI, KLF12, SFN, EBNA1BP2, NQO2, BRI3, TGM5, RPS26, FOXA1, MT-ND5, DST, SASH1, DRC12, APP, KLF10, ATP13A2, MCEE, JARID2, GAMT, CLN8, ZNF503, ZFAND6, SERTM1, IGFBP3, SIKE1, RPL34, MRPL23, RPL19, MED29, LARP7, YME1L1, EHBP1L1, MT-ND2, SOD2, HECW2, NDUFS2, EEF1G, SIRT7, PCNA, IL22RA1, UBAP1, MAT2A, PDK3, NACA, SLC5A6, ROCK1, ING4, CMBL, RPL17, RPL18A, PLPP3, SQSTM1, CAV1, GSN, PMVK, NYAP2, H2BC21, ALKBH7, TUFM, NFKBIZ, CYYR1, EEF2, MALL, HIBCH, GAS6, ELOB, EPHX1, NONO, NME3, ZMYND19, PSMD13, RPL29, CYP1A1, DBNL, RPS28, ELOVL1, BNIPL, ATF5, CHID1, RPL38, KRT15, PPP1CB, COL1A2, CCN1, DARS1, LGALS4, EIF3E, PDHB, ATP6V1H, MRPL27, SDR42E1, SFRP1, FXYD3, NCK1, APOD, SQLE, GJB6, ERO1A, ANAPC16, RHOB, LYPD2, ITPA, ESRRA, TPT1, RBP4, A2ML1, MRPS34, IGFBP2, MPRIP, RHOD, PLIN3, TSHZ1, SACK1G, CHP1, CHP2, VHL, ZNF385A, ODC1, SNRNP35, CLIC1, GLUL, EGR2, RPL31, ZNF598, RPS14, DBT, EHD1, JAG2, RNF170, RPS6, PDLIM1, KRT78, LIFR, GSTA5, MKNK2, MESD, SRSF6, RPL7, MTERF1, RHOC, ATL3, WRNIP1, ESRP1, ANKRD22, STXBP3, GSTA1, H2AZ2, EEF1B2, RPL10, RPL6, MPDU1, SERPINB12, RPS2, PABPN1, CTTNBP2, LEPROT, RPL30, CTSZ, IL6ST, RPL27A, KCNK6, JMJD6, ACADS, AP2A2, RPL13A, MPZL2, VEZF1, ENTPD5, SELENBP1, SUGT1, GCSH, CEP170B, CLASP1, SRSF2, THBS4, AKAP1, MRPS28, CYP26A1, FLOT2, RPS4X, COL5A2, RPUSD3, RNASE4, CIRBP, PTPMT1, ANXA4, HMGB1, MLF1, ATP5MK, MAPK6, PRRC1, RRP12, RPSA, RPS13, TAX1BP3, WNT5A, GGACT, ARPC4, MRPL13, CXXC1, PCMTD2, DDX5, OXA1L, BNIP3, SUCLG2, DPT, ATP6V1F, SLC1A5, MSRA, HAVCR2, BCL3, AAMDC
Column: 41598_2018_37397_MOESM14_ESM.xlsx-DESEQ_D0_VS_D7_WO_B29-gene_short_name
Caption: Dataset S6-(2)

Genes (897): EFNB1, NHERF2, CD44, INO80B, ELOVL1, BYSL, CKB, BTBD9, MID1IP1, URAD, CXCL14, PTBP1, EDN1, TIAL1, TIMM8B, MUC1, RAB7A, LONP2, DUOXA2, SARAF, CSRNP1, OSTF1, ATXN2, NEO1, EIF4B, SLC26A3, PCK2, KLF4, CHID1, HMG20B, IGFBP2, ALDH5A1, RND3, MAP3K8, FHL1, SLC25A3, ADORA2B, TRIB1, RACK1, HNRNPH1, TTLL10, HSF1, LRRC58, TXNDC11, ZWILCH, RPL7, GPR39, VAPA, MRPL45, PLAUR, NOLC1, ZNF217, HNRNPA0, ETS1, RWDD2B, RPL24, SDHD, FAM219B, EGLN3, TMPRSS13, RPS8, RSRC2, PLS3, PRKAB2, TMEM43, RPS9, CTNNA1, DYNLL2, GSTM3, SDF2L1, ABHD10, RPL5, SPIRE2, ANXA4, CDKN2B, LASP1, EEIG1, DDX46, EIF3D, SRRM2, GSR, PHLDB3, ZDHHC1, AREG, KRT17, COLEC12, BNIPL, MRPL10, MKNK2, COX16, PSORS1C2, EID1, NFYB, SERPINB4, JCHAIN, RPS3, PRRT4, ANXA1, NPEPPS, CLN8, GRK5, CCNA2, C11orf24, ITGB4, MRPS34, SSH3, RPL3, JTB, FAAP24, PDXP, DHRS7, RPS3A, CBX4, MAOA, SLC6A4, PPIB, SAT1, WIPI2, PON2, DAZAP1, PTGER4, ARPC5L, ZMIZ1, HK1, AQP6, COX4I1, SLCO2A1, EVL, NUDC, TRAM1, HSPA8, SORT1, CIRBP, GSTA1, ESRP1, UPK3B, CD3E, TGM2, ACO1, PFDN5, COQ2, RPS17, TNFRSF12A, TLK1, FRG1, COX7A2L, WNT5A, DDRGK1, GSTP1, BAHD1, CLDN7, RPS25, RPL39, VMP1, RPL29, RPS15, AMFR, POLE4, RASL11A, PPP1R15A, RPS29, SLC35C1, PKP3, DDX17, DHRS12, CSTF2T, EFHD2, UGT1A1, MED29, FAU, COL6A2, THUMPD1, ST6GALNAC2, PPP4R3B, KREMEN1, TOB1, RPL8, SFN, RHBDD1, RNF220, RPL35A, GIPC1, PEBP1, KRT23, CFDP1, GJB3, NUDCD3, MT-ND4L, SERTAD3, ATP6V1C2, H2AZ2, CYP1A1, CD3G, RPS23, EGR3, ZDHHC7, LEPROT, DUOXA1, ATP1B1, YIPF3, SFT2D2, EEF1B2, PPP1R18, PPIF, OVOL1, RPL12, TMEM125, UTP14A, PPP1CB, CCT5, GSTM1, GNB1, PIP, SRSF2, RPL27, STXBP5, TMEM86A, STAT3, PPP1CC, FAM8A1, RPL32, LYPD5, SVBP, PXMP2, NOC2L, SUGP2, BMP2, NACA, PPM1L, IL20RB, ATP5MC2, ECHDC3, PJA2, EIF3E, CROT, NUP50, OGA, PHF13, ALDH1A1, TUBB, ITPRID2, SLC35G2, SACK1C, UBXN4, EGR2, MT-ND4, NDUFS2, ACTG1, CD9, SQLE, HADH, RPS19, EIF5, DUSP4, BAMBI, RTL8C, MBD6, IGFBP6, PPP1R2, CTSZ, APCDD1, RPL17, KMT5A, VNN2, GPS2, RTN4, COQ9, SC5D, CLK1, CDC50B, MAPK1, ARGLU1, TPT1, PHLDA1, ATP6V0A1, TMEM88, STK25, ZFP36, LPCAT3, MESD, B4GALT4, REX1BD, LARP7, PARVA, CA3, RPS2, CSRP1, VHL, RPL34, ATP5MK, NOP53, THAP11, IQGAP1, DUSP11, TEF, RNF41, SEMA4C, ACTN4, RPL19, SDC1, EPHA2, CD2BP2, ISCA1, HNRNPK, CS, SPC24, KIF13A, CXCL16, SMIM20, BMP1, MNMIP1, NAPA, ASCL2, MAP4K4, ZYX, MSRA, IL1A, SUSD2, OVOL2, CTCF, CRKL, FUCA2, BCAM, RPUSD4, LYPD2, DYNC1LI1, SIRT6, SHKBP1, STUB1, TMPRSS4, CHMP2B, ZNF185, RPS11, RPL27A, ID1, STK17B, SUMO2, SLC25A25, JUN, HHLA2, BARX2, RPS4X, MED11, TMEM59, DIPK1C, CHI3L2, ARF1, PRDX5, CSAD, C4orf33, RCC2, RBM5, FOSL1, ADAMTSL4, RPL38, MYC, TMEM150A, NBR1, FXYD6, ATP5PF, PGGT1B, CHMP5, ETFDH, TRAPPC2L, DUSP3, RPL13A, CRYL1, TXNL4A, DBNDD2, RPS5, LSM2, MYH9, SLURP1, RPS27, ZFP36L1, RRP7A, NQO1, YME1L1, IMP3, HSD11B2, CLDN4, UBA7, FYRD1, RPS27A, RPL35, ARAF, SRSF5, DUSP7, EGR1, MRPL9, CSDE1, LUC7L3, HBEGF, BCO2, SEL1L3, ELMOD3, SERPINE2, OSGIN1, SCNN1A, ATG4D, RPL31, LDB1, EGFR, COQ7, RNF167, LRRC3B, YIPF4, FBLN1, AIP, BHLHE40, ATP5ME, EIF4E, NDUFC1, RPL14, ULBP3, FOS, IER2, DTX2, PLCXD2, TAGLN2, NME4, CLU, FOXK2, IPO7, GPT2, IL20RA, KBTBD4, BLOC1S2, CHKA, OTUD5, CRTAP, CYB561D1, SERPINB8, MT-ND2, TMEM214, GBP4, LGALS3, MFHAS1, RETREG3, CD74, PRDX6, SIKE1, ENDOD1, C1QC, ATG7, EEF1G, RAB21, EPM2AIP1, LAMP2, CYP51A1, NDFIP1, RPS6, IL22RA1, GADD45A, LRP10, MRPL27, LY6G6C, APEX1, NPEPL1, EME2, CRYBG2, POMC, GSTM4, SPINT2, MFSD2A, FAM174B, DSP, SNRNP48, ZSWIM4, IBA57, ETS2, BRMS1, NDUFA8, VASN, IFT22, UBE2J2, ATXN7L3B, EBP, ELOB, CCDC106, GLRX3, AKAP1, PSAT1, IVD, WARS2, GTF2I, EVA1B, ARL6IP1, S100A12, CHTF8, IGFBP3, PTGR3, SAP30, HSPA1A, GMPR2, AHCY, TTR, PLIN3, CCNG1, RPL10, GSS, JMJD6, HOXC8, RPL36A, DARS1, NOCT, FBXL3, UBA3, CEP170B, FOXN3, PDCD4, ZBED1, STAT2, UBA52, RPL18A, MAPK8IP1, NDUFC2, MYO1C, YPEL3, MCEE, SQSTM1, ARF4, HSPB8, CLTA, TMEM40, FAM120B, TUBB6, TGOLN2, SNX8, DUSP1, RBMX, HDDC3, MTA2, RIGI, BPNT2, BECN1, SFRP1, KLF12, RPS13, TMPRSS11A, EDAR, KRT14, ICAM1, PAFAH2, SLC37A3, GBA3, DRC12, BRI3, LAS1L, MPST, DUOX2, TST, CDS1, ZBTB7B, ABCF2, ANP32A, ZMYND19, A2ML1, TMEM165, IGLL1, WDR83, SOX15, SLC4A2, ZNF710, EPS8, CCL21, SUGT1, DYNLRB1, CTBP1, ACOT2, PGM2, SOD2, INO80C, ENSA, ECM1, AKIRIN2, GLUL, ZC3H12A, CYYR1, EIF3H, PCNP, RPS18, TNFSF9, ARMC10, PABPN1, ZNF385A, IGFBP4, DNASE1L3, HRAS, NIPA2, SASH1, TIMM10B, KCNC4, MPC1, DHTKD1, LMBR1, PIM3, DUSP6, PTPRF, OXA1L, HOXC5, SNRPG, CAMSAP3, ZDHHC12, MAOB, PITPNM3, FAM43A, FERMT1, SLC25A29, TNPO2, MEGF9, RPLP2, C14orf119, NADK, CISD1, POSTN, ATG12, MIMS1, SCRN1, RPL10A, SDHA, MTMR6, ERRFI1, RPL9, TMEM167B, PSMD9, BNIP3L, DKK3, NDUFS3, PKNOX1, IL36A, SSR4, SRSF6, RPL21, CTSK, CDC37, ACTB, PRLR, BCKDHA, NIBAN2, SLC31A1, SERPINF2, PPP1R37, PLA2G3, JUP, NDUFB5, TMPO, TMEM79, EHD1, NHERF1, CLSTN1, MOCS3, RGS1, SYNE2, APPL2, PARD3, DHRS3, DBNL, DST, COPS6, EEF2, BAG3, ACP3, THRAP3, IGFLR1, COL1A1, GATM, IER3, C9orf40, SLC20A1, NOTCH3, IGFBP5, OAZ1, HMSD, UBXN2A, NHP2, PGAP6, GAREM1, RPS26, MYD88, JAG2, PPP2R5C, DDX39B, SACK1H, CTXN1, YWHAG, CLDN5, NYAP2, SLC35A4, RAB5B, NT5DC1, CTTNBP2, AOX1, ATRAID, PLEKHG6, SNX13, ITM2B, DEDD2, EEF1A1, CD99, NEDD8, SLC30A1, MRM2, TLE5, AVPI1, LMNA, TAF7, QSOX1, POLD2, GRN, RMDN3, UBE2K, ARSB, GTF2A2, CUEDC1, CTSA, CDK4, CDKN1A, MAP1LC3B, DCN, BCCIP, PMVK, SLCO4A1, APOD, TP63, SUSD6, RPS28, ABR, SIRAL2, ACSL3, NIP7, ARHGEF1, SLC16A9, CTNNBIP1, PKP4, ANXA2, KRT15, ING4, PRICKLE3, TOB2, MCL1, GABARAP, CNOT12, THBS4, UBXN1, DGKA, JUNB, TMED10, ENTPD5, RPS14, BICD2, SLC25A36, YBEY, ATP23, SLC25A5, UFD1, RPL6, ZNF598, PABIR2, CYCS, RNF121, PRDM1, CHP2, TENT5B, ENY2, NAB2, RAP2B, SCP2, BAG1, MAT2A, P2RY2, BAAT, FOXP1, RASGEF1B, BZW1, NENF, UQCRH, GTPBP4, KLF10, PER1, RPLP0, LRAT, LGALSL, MRPL11, GATAD1, FAM131C, ANKRD9, UBALD2, PIGQ, TRIP10, TTC38, RPL37A, ITPRIP, CCL5, CMPK1, TRABD, GNB2, RAB11B, IDH3A, ADAM15, LETM1, RETSAT, TAX1BP1, ADIPOR1, SOCS3, AK2, BTG2, RPL4, GPR3, ACTL8, ECHDC1, NR4A1, SPG7, TP53I11, MPDU1, CMBL, PHF12, HEXA, PLXNB1, RPUSD3, TICAM1, SEMA4B, RARA, DCTN2, MAFG, GNAS, MT-ND5, PPP6R2, AMBRA1, PCBP2, DSC2, SNRNP70, COPRS, RPS7, TPRG1L, FRRS1, PRELP, CEPT1, TMEM101, TMED9, RUNX3, WLS, IFT57, SHMT1, SPTBN1, MRPL12, ATP6V1F, HMGB1, RANBP6, SUCLG2, PALMD, RPL30, SH2B1, BCL10, LMO4, ODC1, MRPL2, ABLIM1, MMP2, SLC25A11, MAST4, C2CD2L, CRBN, TGM5, MFAP4, MRPL13, RHOB, RPLP1, OOEP, SACK1G, PDE7A, PLTP, RPL18, CDC34, SLC4A5, SLC25A12, NTPCR, HADHB, CHMP7, DALRD3, CLDN1, TPM4, DCTN3, USP18, KHSRP, NT5C3A, TM4SF1, ARPC4, CDC42BPG, SCPEP1, ARRDC3, BSPRY, BCL3, EBNA1BP2, GGH, RPL23A, RPL23
Column: 41598_2018_37397_MOESM14_ESM.xlsx-DESEQ_D0_VS_D14-gene_short_name
Caption: Dataset S6-(2)

Genes (38): PDCD4, CENPF, ODC1, EP300, HBEGF, EGR1, PPP1R15A, BUB1B, NR4A1, SLC5A8, BCKDK, ADCY6, JUN, FABP4, CTTNBP2, PYROXD2, JCHAIN, BTG2, SLCO4A1, CCN1, JUNB, SMARCA4, SCRN1, FOS, CHI3L2, PGP, CDC20, EPC1, SPAG5, TRIB1, TGM2, RND3, SLC25A25, ATF3, FOSB, DUSP1, ACTB, TNPO2
Column: 41598_2018_37397_MOESM4_ESM.xlsx-CUFFDIFF-Unnamed_2
Caption: we observed very low sensitivity for detection of temporally differentially expressed genes in Dataset **S3-(1)**  Dataset S3-(1)

Paper: PMC6345883 (part 15 of 17)
